Gene lists read by software from the paper's tables and supplementary files (Rummagene). Names were converted to human gene symbols, whatever the organism studied; row order is not kept.

Genes (235): ABO, ABRACL, ACAP1, ACTG1, AIM2, ANP32B, APH1A, APOBEC3C, ARF1, ARID5B, ARL4A, ARPC1B, ARPC2, ASB2, ATP5F1C, ATP5F1E, B2M, BAX, BBC3, BHLHE40, BLVRA, BTG1, BTN3A2, C18orf32, CAMK4, CAP1, CAPZB, CCDC50, CCNL1, CD37, CD52, CD55, CD70, CD74, CD84, CD99, CGAS, CHCHD2, CHN1, CIRBP, CIT, CLDND1, CLIP1, CMTM8, COMMD6, CORO1B, COTL1, COX8A, CR1, CST7, CTSL, CWC27, DDOST, DDX3Y, DEF8, DUSP1, DUSP2, EIF1, EIF1AY, EIF3E, ELF1, ELMO1, ENSA, ENTPD1, EPC1, ERAP2, ETV7, EXOSC2, EZR, FABP5, FAM174C, FAS, FHL3, FLAD1, FLNA, FOS, GAPDH, GATD3, GBP5, GIMAP1, GMPS, GOLGA7, GRSF1, H1-10, H2AC6, H3-3B, HINT1, HLA-C, HLA-DPB1, HMGB2, HNRNPA0, HNRNPLL, HPS1, HSPA5, HSPA8, IFITM3, IGFBP4, IGFL2, IL12RB2, IL4R, ITGA4, ITGB2, ITPA, JAM3, JUN, KDM5D, KDSR, KLRB1, LDHA, LGALS9, LIMS1, LRRC59, LTB, LYAR, MAF, MAN2A1, MBP, MDH2, MIS18BP1, MRPL57, MT-CO1, MT-CO3, NAA38, NABP2, NCF1, NFKBIA, NME2, NOP2, NPDC1, NT5C, NTAN1, NUCLEOLIN, OSGEPL1, PASK, PDCD1, PDCD4, PDE4A, PDIA6, PET100, PFN1, PGAM1, PKM, PMAIP1, PMM2, POLR2E, POLR2L, PPIA, PPIB, PPP1CC, PPP4C, PRKCB, PRPF19, PRSS21, PTPN2, PTTG1, PYM1, RAB14, RAC1, RAD21, RAN, RAP1A, RBM39, RFC3, RNASET2, RPL18A, RPL22L1, RPL29, RPL32, RPL8, RPS10, RPS17, RPS18, RPS24, RPS27, RPS27L, RPS29, RPS3A, RPS4X, RPS4Y1, S100A4, SBDS, SEC11C, SEC61G, SELPLG, SETD9, SH3BGRL3, SH3GLB1, SIGIRR, SLA2, SLC40A1, SLC66A3, SLIRP, SMAP2, SMCO4, SMDT1, SNRPD1, SPC24, SRF, SRM, SRSF7, ST6GALNAC6, STOM, STT3B, SURF4, SVBP, THEMIS2, TIGIT, TMEM115, TMEM134, TMIGD2, TMSB10, TNFRSF4, TPR, TRA2B, TRADD, TRAM1, TRAPPC1, TSHZ2, TUBA1A, TUBA1B, TUBB, TUBB4B, UHMK1, UQCC3, UQCR11, UTY, VPS51, WDR54, WDR83OS, XRCC1, YWHAQ, ZFY, ZNF217, ZNG1A, ZNHIT6
Column: 41467_2022_29450_MOESM12_ESM.xlsx-T4_memory-Gene
Caption: in the cohort of CVID patients and healthy controls. We obtained the transcriptome of ~**10**  Supplementary Data 10

Genes (58): ABO, ANKRD12, ARID5B, ARL4A, ATP5F1E, C20orf204, CCDC144A, CD52, CENPK, COA1, CTSL, DDX3Y, DUSP1, EIF1AY, EIF3J, EPC1, FAAH2, FCMR, FOS, GBP5, GPA33, GZMK, HLA-A, HLA-C, JUN, JUNB, KDM5D, KRT72, LYAR, MAN2A1, MIF, MT-CO1, MT-CO3, MT-ND4L, NFKBIA, NME2, PALM2AKAP2, PASK, RNASET2, RPL11, RPL13, RPL14, RPL18A, RPL28, RPL3, RPL32, RPLP1, RPS18, RPS26, RPS3A, RPS4X, RPS4Y1, RPS6, SCGB3A1, SLC2A3, UBC, UTY, WDR5
Column: 41467_2022_29450_MOESM12_ESM.xlsx-T4_naive-Gene
Caption: in the cohort of CVID patients and healthy controls. We obtained the transcriptome of ~**10**  Supplementary Data 10

Genes (1356): AARSD1, AASDHPPT, ABCC1, ABCE1, ACBD5, ACP1, ACTA2, ACTN1, ACTN4, ADD3, ADGRE1, ADGRE5, ADGRG1, ADGRG5, ADI1, ADISSP, ADK, ADRB2, ADRM1, ADSL, ADTRP, AFF1, AGMAT, AHCY, AHNAK, AHSA1, AIF1, AIFM1, AIG1, AIMP2, AJM1, AK2, AK6, AKAP13, ALDH16A1, ALDOA, ALKBH2, ALOX5AP, ALS2, ANKRD12, ANKRD44, ANP32B, ANTKMT, ANXA1, ANXA2, ANXA3, ANXA4, ANXA5, ANXA6, AOAH, APAF1, APBB1IP, APEX1, APEX2, APIP, APMAP, APOBEC3C, APOBEC3G, APP, ARAP2, ARB2A, ARHGDIB, ARID1B, ARID4B, ARID5B, ARL1, ARL16, ARL4C, ARL5A, ARL6IP5, ASAH2B, ATAD3A, ATAD3B, ATF7IP, ATP2B4, ATP5F1B, ATP5F1C, ATP5MC1, ATP5MC3, ATP5MJ, ATP5PB, ATP6V0B, AURKA, AURKAIP1, AURKB, B2M, BANF1, BATF3, BAZ1B, BCKDK, BCL2, BEND5, BEX3, BHLHE40, BLCAP, BOLA3, BOP1, BPGM, BRD2, BRIX1, BRMS1, BTF3, BTG1, BTG2, BZW1, C11orf98, C12orf57, C12orf75, C14orf93, C15orf61, C19orf53, C1QBP, C1orf21, C5orf15, C9orf40, CACNB1, CACYBP, CALM3, CALR, CAMTA2, CAPN2, CARD8, CASP1, CASP4, CAST, CCAR1, CCDC124, CCDC137, CCDC51, CCDC59, CCDC85B, CCDC86, CCL3, CCL4, CCL4L2, CCL5, CCNA2, CCNB1, CCND2, CCND3, CCR7, CCT2, CCT3, CCT4, CCT5, CCT6A, CCT7, CCT8, CD226, CD244, CD320, CD37, CD3G, CD44, CD52, CD53, CD55, CD63, CD69, CD7, CD70, CD74, CD79B, CD84, CD96, CD99, CDC123, CDC20, CDC25A, CDC42EP3, CDH1, CDH3, CDIPT, CDK1, CDK4, CDK6, CDKN2A, CDV3, CENPV, CFAP298, CHCHD10, CHCHD2, CHCHD4, CHD2, CHID1, CHST12, CIAO2B, CIITA, CISD1, CISD2, CISD3, CKAP2L, CKS2, CLEC2B, CLPP, CLSPN, CLTA, CMSS1, CMTM3, CNN2, COA4, COA6, COMMD6, COMT, CORO1A, CORO1B, COX5A, COX5B, COX6A1, COX7C, COXFA4, CPT1A, CREM, CRIP1, CRTAM, CS, CSF2, CST3, CST7, CSTB, CTNNA1, CTNNBIP1, CTPS1, CTSB, CTSC, CTSD, CTSH, CTSW, CXCR4, CYC1, CYCS, CYLD, CYTH1, CYTH4, CYTIP, CZIB, D2HGDH, DAZAP1, DAZAP2, DBN1, DCAF13, DCTPP1, DCUN1D5, DCXR, DDB2, DDIT4, DDRGK1, DDX18, DDX21, DDX39A, DDX3X, DDX3Y, DDX42, DDX43, DDX49, DDX5, DELE1, DEMA1, DENR, DFFA, DHFR, DHRS4L2, DIMT1, DKC1, DLAT, DLGAP5, DMXL1, DNAJA1, DNAJC19, DNAJC2, DNTTIP2, DPH2, DPH5, DPP3, DPP4, DRC9, DRG1, DTYMK, DUS4L, DUSP1, DUSP2, DUSP23, DUT, DYNLT1, EBNA1BP2, ECE2, EED, EEF1B2, EEF1E1, EEF1G, EEF2, EFHD2, EFTUD2, EGR1, EID1, EIF1AX, EIF1AY, EIF2B1, EIF2B5, EIF2S1, EIF2S2, EIF2S3, EIF3A, EIF3D, EIF3E, EIF3G, EIF3I, EIF3L, EIF3M, EIF4E, EIF4EBP1, EIF4G1, EIF4H, EIF5, EIF5A, EIF5B, EIF6, ELAVL1, ELF1, ELOC, ELP5, EMB, EMC6, EMC9, EMG1, ENO1, ENOPH1, ENTPD1, ENY2, EPB41, EPC1, EPRS1, ERH, ESD, ETF1, ETV7, EVI2B, EVL, EWSR1, EXOSC2, EXOSC3, EXOSC5, EXOSC8, EZH2, F2R, FABP5, FAM110A, FAM120AOS, FAM216A, FAM241A, FAM53B, FARSA, FARSB, FAS, FASTKD4, FBL, FBXO22, FCER2, FCGR3A, FCRL3, FCRL6, FDX1, FEN1, FGD3, FGFBP2, FHL3, FKBP11, FKBP1A, FKBP4, FLAD1, FLNA, FNDC9, FOS, FOSB, FOXN3, FTH1, FTSJ1, FTSJ3, FURIN, FUZ, FYB1, FYN, G3BP1, GAB3, GABARAP, GADD45GIP1, GAL, GALM, GAPDH, GAR1, GBP1, GBP2, GBP4, GBP5, GCSH, GEMIN2, GEMIN6, GFUS, GGA2, GGT1, GHITM, GLG1, GLIPR2, GLRX5, GLUL, GMFG, GMNN, GMPPB, GMPS, GNA15, GNAI1, GNG2, GNG5, GNG8, GNL3, GNLY, GOLGB1, GOT1, GPATCH4, GPRIN3, GPX1, GRPEL1, GSE1, GSTM1, GTF2A2, GTF2H4, GTF3C6, GTPBP4, GYG1, GZMA, GZMB, GZMH, GZMM, H1-5, H2AZ1, H2AZ2, H2BC9, H4C3, HACD4, HADH, HCST, HDAC2, HDDC2, HDX, HIF1A, HILPDA, HINT1, HLA-A, HLA-B, HLA-C, HLA-DMA, HLA-DMB, HLA-DPA1, HLA-DPB1, HLA-DQA1, HLA-DQB1, HLA-DRA, HLA-DRB1, HLA-DRB5, HLA-E, HLA-F, HMGA1, HMGB1, HMGB2, HMGN2, HMMR, HMOX1, HNRNPA1, HNRNPA2B1, HNRNPAB, HNRNPC, HNRNPD, HNRNPF, HNRNPH1, HNRNPH3, HNRNPU, HOOK1, HOPX, HOXB2, HPRT1, HRH2, HSD17B10, HSP90AA1, HSP90AB1, HSP90B1, HSPA4, HSPA5, HSPA8, HSPA9, HSPB1, HSPD1, HSPE1, HSPH1, HYOU1, IDH2, IDH3A, IDS, IER3, IFI27L2, IFITM3, IFNG, IFRD2, IGFLR1, IKBIP, IL12RB2, IL17F, IL1R2, IL21R, IL2RG, IL32, ILF2, ILF3, IMMT, IMP3, IMP4, IMPDH2, INTS5, IQGAP1, IRF1, IRF8, ISCU, ISG20, ITFG2, ITGA4, ITGAE, ITGAL, ITGB1, ITGB1BP1, ITGB2, ITGB7, ITM2B, JAGN1, JAKMIP1, JAML, JMJD4, JTB, JUN, KCNK6, KDSR, KGD4, KIF11, KIF20B, KIF2C, KIFAP3, KIR2DL3, KIR3DL1, KLF6, KLHL18, KLRD1, KLRG1, KMT2A, KMT2E, KPNB1, KSR1, LAG3, LAGE3, LANCL2, LAPTM5, LARP4, LATS1, LBH, LCK, LCN10, LCP1, LCP2, LDHA, LDHB, LETM1, LGALS1, LGALS3, LIF, LILRB4, LIPA, LITAF, LMNB1, LOC102724594, LPXN, LRR1, LRRC14, LRRC47, LRRCC1, LRRFIP1, LRRN3, LSM2, LSM4, LSM7, LSM8, LSP1, LTA, LTA4H, LYAR, LYPLA1, LYST, LYZ, MAGOHB, MAK16, MALSU1, MANF, MAP1LC3A, MAP3K8, MAST3, MAT2A, MAT2B, MAZ, MBNL1, MBP, MCL1, MCM3, MCRIP2, MCTS1, MCUR1, MDH2, ME2, MEA1, MED11, MED13L, MED20, METAP2, METTL21A, METTL22, METTL26, METTL5, MFSD2A, MICAL1, MICOS10, MIF, MINDY2, MIX23, MKI67, MLEC, MLLT11, MLLT6, MORF4L2, MRPL1, MRPL11, MRPL14, MRPL15, MRPL16, MRPL17, MRPL18, MRPL20, MRPL21, MRPL22, MRPL3, MRPL36, MRPL37, MRPL38, MRPL4, MRPL41, MRPL45, MRPL46, MRPL47, MRPL50, MRPL51, MRPL52, MRPL54, MRPL55, MRPL57, MRPL58, MRPS11, MRPS12, MRPS15, MRPS17, MRPS18A, MRPS18B, MRPS18C, MRPS2, MRPS24, MRPS25, MRPS26, MRPS34, MRPS7, MRTO4, MSC, MSTO1, MT-CO2, MT-ND1, MT-ND2, MT-ND4, MT-ND4L, MT-ND5, MT1E, MT1G, MT1H, MT1X, MT2A, MT3, MTA1, MTCH2, MTDH, MTERF3, MTHFD1, MTHFD1L, MTHFD2, MTHFS, MTM1, MTSS1, MTX2, MVP, MYBL2, MYC, MYH9, MYL12A, MYO1B, MYO1F, MYO6, MZT1, N4BP2L2, NAA10, NAA20, NAALADL2, NACA, NAP1L1, NAPSA, NASP, NAT10, NAXE, NBPF14, NCAPD3, NCAPG, NCOR1, NDFIP2, NDUFA5, NDUFA6, NDUFAB1, NDUFAF3, NDUFAF4, NDUFAF6, NDUFB10, NDUFB9, NDUFS3, NDUFS5, NDUFS8, NEDD9, NFATC2, NFKB1, NFKBIA, NHEJ1, NHERF1, NHP2, NIBAN1, NICOL1, NIFK, NIP7, NKG7, NLE1, NMD3, NME1, NME2, NNAT, NOB1, NOL7, NOL9, NOLC1, NOP10, NOP16, NOP2, NOP56, NPDC1, NPM1, NPM3, NPPC, NPW, NQO2, NR2F6, NR3C1, NR4A2, NSA2, NSUN2, NSUN5, NT5C, NT5C3B, NUCKS1, NUCLEOLIN, NUDC, NUDCD2, NUDT14, NUDT2, NUDT5, NUDT8, NUF2, NUP37, NUP58, OAZ1, ODC1, ODF2L, OPTN, ORC2, OSM, OXA1L, P2RX5, P2RY8, PA2G4, PABPC1, PABPC4, PABPN1, PADI4, PAICS, PAIP2, PAK1IP1, PALLD, PAM, PAM16, PARP1, PARP15, PCBP1, PCBP2, PCCB, PCID2, PCLAF, PCNA, PCSK1N, PDAP1, PDCD2, PDCD5, PDE3B, PDF, PDHA1, PDLIM1, PDLIM2, PDSS1, PEMT, PET100, PFDN2, PFDN5, PFDN6, PGAM1, PGAP2, PHB1, PHB2, PHF19, PHF5A, PHF6, PHGDH, PHLDA1, PIM1, PINX1, PITHD1, PKM, PLAAT3, PLAAT4, PLD6, PLEK, PLK1, PNN, PNO1, PNP, PNRC1, PNRC2, POLD2, POLDIP2, POLR1D, POLR1G, POLR2E, POLR2G, POLR2H, POLR2I, POLR3G, POLR3H, POLR3K, POMC, POMZP3, POP5, POP7, PPA1, PPDPF, PPIA, PPIB, PPIF, PPIL1, PPIL3, PPM1G, PPP1CC, PPP1R15A, PPP2R2B, PPP5C, PRC1, PRDM1, PRDX1, PRDX2, PRDX3, PRDX4, PRDX5, PRELID1, PRELID3B, PRF1, PRKACB, PRKDC, PRMT1, PROK2, PRPF18, PRR5L, PRSS23, PSAP, PSAT1, PSMA3, PSMA4, PSMA5, PSMA6, PSMA7, PSMB1, PSMB10, PSMB3, PSMB5, PSMB7, PSMC4, PSMC5, PSMD12, PSMD14, PSMD4, PSMD7, PSME2, PSME3, PSMG1, PSMG4, PTGER2, PTGES3, PTMA, PTMS, PTP4A2, PTPN12, PTPN22, PTPRC, PTPRE, PTPRM, PTS, PUM3, PUS1, PUS3, PWP1, PYCR1, PYHIN1, RAB13, RAB5IF, RABEP1, RABGAP1L, RABGGTB, RAC1, RACK1, RAD23A, RAD51C, RALA, RAN, RANBP1, RANGRF, RARS1, RASSF1, RASSF7, RBIS, RBM17, RBM8A, RBMX, RCAN2, RCC1, RESF1, RETREG1, REXO2, RFC5, RGL4, RGS10, RGS16, RHBDD2, RHOG, RILPL2, RIN3, RIOK1, RNASEH2A, RNASEK, RNASET2, RNF126, RNPS1, ROBO1, ROCK2, RORA, RP9, RPAIN, RPF2, RPIA, RPL10A, RPL11, RPL12, RPL13A, RPL14, RPL15, RPL17, RPL18A, RPL19, RPL21, RPL22L1, RPL23, RPL24, RPL26L1, RPL27, RPL27A, RPL28, RPL29, RPL3, RPL31, RPL35, RPL36, RPL37A, RPL38, RPL4, RPL41, RPL5, RPL6, RPL7, RPL7A, RPL7L1, RPL8, RPL9, RPLP0, RPLP2, RPS10, RPS11, RPS12, RPS13, RPS15A, RPS16, RPS17, RPS18, RPS19BP1, RPS2, RPS20, RPS23, RPS26, RPS27, RPS27A, RPS3, RPS3A, RPS4X, RPS4Y1, RPS5, RPS6, RPS6KL1, RPS7, RPS8, RPS9, RPSA, RPUSD1, RRM1, RRM2, RRP15, RRP1B, RRP36, RRP7A, RSL1D1, RSRP1, RTRAF, RUMY2, RUNX1, RUVBL2, RWDD4, S100A10, S100A4, S100A8, S1PR5, SAFB2, SAMD9, SARAF, SAT2, SATB1, SCCPDH, SCML1, SCO2, SDF2L1, SDHB, SDR39U1, SEC13, SEC14L2, SEC23B, SEC61B, SEH1L, SELENOH, SELENOW, SELL, SELPLG, SEMA4A, SEPHS2, SEPTIN7, SERBP1, SERPINB1, SERPINB9, SET, SETBP1, SF3A3, SFPQ, SFXN1, SH3BGRL, SH3BGRL3, SH3BP5, SHISA5, SHKBP1, SHMT2, SIGIRR, SIRT2, SKA1, SKAP2, SKIC8, SLA, SLC25A19, SLC25A22, SLC25A3, SLC25A39, SLC25A44, SLC25A5, SLC25A6, SLC38A5, SLC39A4, SLC39A6, SLC39A8, SLC3A2, SLC40A1, SLC43A3, SLC5A6, SLC66A3, SLC67A1, SLC75A1, SLCO4A1, SLFN5, SLIRP, SMARCA4, SMC1A, SMIM29, SMIM3, SNAPC1, SNRNP25, SNRNP70, SNRPD1, SNRPD2, SNRPD3, SNRPE, SNRPF, SNRPG, SNU13, SOCS1, SOCS3, SOX4, SPAG5, SPHK1, SPINT2, SQOR, SRGAP2, SRGN, SRM, SRPK1, SRSF9, SSBP1, SSRP1, SSU72, ST13, STAG3, STING1, STK17B, STMN1, STOM, STOML2, STRAP, STX17, STYK1, SUCLG1, SUMO2, SUN2, SUPT16H, SURF2, SVIL, SYNCRIP, SYNE1, SYNE2, SYNE3, SYT11, SYTL3, TAGAP, TARBP2, TARS1, TATDN1, TAX1BP1, TBC1D17, TBC1D2B, TBCA, TBCC, TCERG1, TCF7, TCP1, TDG, TENT5A, TERF2IP, TEX30, TGFBR3, THAP3, THEM4, THOC3, THOP1, TIGIT, TIMCC, TIMD4, TIMM13, TIMM17A, TIMM50, TIMM8A, TIMM8B, TIMM9, TINF2, TIPARP, TIPIN, TKT, TLN1, TM2D3, TMEM120A, TMEM147, TMEM14C, TMEM219, TMEM273, TMEM70, TMEM80, TMIGD2, TMOD3, TMPO, TMSB10, TMSB4X, TMUB1, TMX2, TNFAIP3, TNFRSF14, TNFRSF25, TNFRSF8, TNFRSF9, TNFSF13, TNIP3, TNPO1, TOMM20, TOMM22, TOMM40, TOMM5, TOP1, TOP1MT, TOX, TPI1, TPRKB, TPX2, TRABD2A, TRAF1, TRAF3IP2, TRAF3IP3, TRAF4, TRAP1, TRAPPC3, TRAPPC4, TRAPPC6A, TRIM28, TRIR, TRMT10C, TRPS1, TSC22D3, TSFM, TSGA10, TSLIG3A, TSPAN14, TSR3, TTF2, TTLL12, TUBA1A, TUBA1B, TUBA1C, TUBA4A, TUBB, TUBB4B, TUBG1, TUFM, TXN, TXN2, TXNDC17, TXNIP, TXNL1, TXNL4A, TYMS, TYROBP, U2SURP, UBA2, UBA52, UBC, UBE2C, UBE2E2, UBE2G2, UBE2S, UBE2T, UBE2V2, UBE3C, UBL3, UCHL1, UCHL3, UCHL5, UCK2, UCP2, UQCC2, UQCC6, UQCRH, UQCRQ, UROD, USP28, USP44, UTP4, UTY, VAMP5, VANGL1, VCAM1, VDAC1, VDAC2, VDAC3, VGLL4, VIM, VPS13C, VPS25, VPS26A, VRK1, VRK2, WASF2, WASHC4, WDR11, WDR43, WDR46, WDR5, WDR77, WFDC2, WIPF1, WWP2, XAF1, XCL1, XRCC5, XRCC6, XRN1, XTBD1, YBX1, YBX3, YDJC, YPEL5, YRDC, YTHDF2, YWHAE, ZBED2, ZBP1, ZBTB38, ZBTB4, ZC3H13, ZDBF2, ZEB2, ZFP36, ZFP36L1, ZFP36L2, ZNF585A, ZNF593, ZNF600, ZNF683, ZNF706, ZNRD2, ZPR1
Column: 41467_2022_29450_MOESM12_ESM.xlsx-T8_activated-Gene
Caption: in the cohort of CVID patients and healthy controls. We obtained the transcriptome of ~**10**  Supplementary Data 10

Genes (36): ATP6AP1, BTG1, C20orf204, CCM2, DUSP1, EIF1AY, EIF3I, FOS, GATC, GBP5, H3-3B, HLA-C, IFITM3, KCNK6, KLRC3, LTB, MIF, MT-ND1, PASK, RHOH, RNASET2, RPS10, RPS26, RPS27, RPS29, RPS4X, RPS4Y1, SCGB3A1, SERTAD1, SRP72, TMEM80, UBA52, UBC, UTY, ZNF146, ZNF749
Column: 41467_2022_29450_MOESM12_ESM.xlsx-T8_naive-Gene
Caption: in the cohort of CVID patients and healthy controls. We obtained the transcriptome of ~**10**  Supplementary Data 10

Genes (237): ACAA2, ACTB, ACTG1, ACYP1, ADISSP, ALG8, ALOX5AP, AMD1, ANKRD12, ANXA1, ARPC1B, ARPC2, ASNS, ASPM, ATP5F1D, ATP5MK, ATP5PF, BAX, BBLN, BEX4, BLK, BOLA3, BTG2, BUB1B, BZW1, C2orf69, CACYBP, CALM1, CALM3, CALR, CAPZA1, CCDC6, CCL3, CCL4, CCSER2, CCT6A, CCT8, CD52, CD69, CD74, CD8A, CDV3, CENPF, CFL1, CKLF, CLIC1, CLSPN, CORO1A, COX6C, CTCF, CTSW, CYCS, DDX21, DKK3, DOCK2, DUSP1, EEF1B2, EGR1, EIF2S2, EIF3E, ELMOD2, EMD, EML2, EMP3, ENO1, ENOPH1, EXOSC8, FABP5, FAM174C, FDPS, FERMT3, FLNA, FMNL1, FNBP1, FOS, FTH1, GATC, GBP5, GNG2, GNLY, GSTM2, GTF3A, GZMB, GZMH, GZMK, H1-10, H1-3, H2AZ1, HCST, HELQ, HINT1, HLA-B, HLA-C, HLA-DPA1, HMGB2, HNRNPA3, HNRNPAB, HNRNPC, HSP90AA1, HSP90AB1, HSPA8, HSPE1, IDH2, IFITM1, IFITM2, IFNG, IL2RA, IL2RG, IRF1, ITGAL, ITGB1, ITM2C, JUN, JUNB, JUND, KLF2, KLF6, KLRD1, KNL1, LCP1, LMNA, LONP1, LTA, LTB, LY6E, MBNL1, MCM7, MDH1, MOB3A, MRPL16, MRPL51, MT-ATP8, MT-ND2, MT-ND3, MYADM, NABP2, NAPA, NDUFB1, NEU1, NKG7, NLRC5, NME1, NME2, NMI, NOL8, NONO, NSD2, NT5C, NUCLEOLIN, PA2G4, PAG1, PARL, PCLAF, PCNA, PDAP1, PGAM1, PIM1, PKM, PKMYT1, POLR2L, PPIA, PPIB, PPP1R14B, PRDX1, PRF1, PSMA6, PSMB5, PSMB6, PSMC4, PSMD2, PSMG3, RAN, RIOK1, RNASET2, RPL11, RPL22L1, RPL23, RPL36A, RPL38, RPL41, RPS21, RPS24, RPS3, RPS4X, RPS4Y1, RSL24D1, RSRP1, S100A4, S100A6, SAMM50, SERBP1, SERP1, SET, SH3BGRL3, SIRAL2, SLC25A3, SLC25A5, SMARCD3, SNRNP25, SNRPB, SNRPD2, SPATS2L, SRM, SRSF9, STAT3, STX8, SUCLA2, SUPT16H, SYNE2, TAGAP, TAGLN2, TAPBP, TMSB10, TNF, TNFRSF1B, TNFRSF4, TNFSF14, TOMM22, TPM3, TPM4, TRA2B, TUBA1B, TUBA1C, TUBB4B, TWF2, TYMS, UBC, UBL5, UFC1, USP38, USP47, VCP, YBX1, ZNF749, ZNF879, ZNG1A, ZYX
Column: 41467_2022_29450_MOESM12_ESM.xlsx-TCM_CD8-Gene
Caption: in the cohort of CVID patients and healthy controls. We obtained the transcriptome of ~**10**  Supplementary Data 10

Genes (61): ARHGAP9, BOK, CCL4, CD52, CNTRL, COLGALT2, COTL1, CYB561D1, DDX3Y, FHL3, FOS, GBP5, GNLY, GZMB, GZMH, GZMK, HLA-A, HLA-DPA1, HLA-DPB1, HLA-DRB1, HLA-DRB5, IFITM1, IFNG, ITGB2, ITM2C, JUN, JUNB, KLF2, KLF6, KLRC3, KLRD1, LY6E, MBP, MOB3B, MRPL43, MT-CO1, MT-CO2, MT-ND1, N4BP3, NKG7, PAQR6, PLP2, PPP1R14B, PRF1, PRSS23, RAB6B, RNF213, RPS10, RPS3, RPS4X, RPS4Y1, S100A4, SLC75A1, SRSF1, SRSF10, STOM, TNF, TYROBP, UBA1, USP8, ZNF626
Column: 41467_2022_29450_MOESM12_ESM.xlsx-TEM_CD8-Gene
Caption: in the cohort of CVID patients and healthy controls. We obtained the transcriptome of ~**10**  Supplementary Data 10

Genes (54): ACTB, ANXA1, APOBEC3F, APOE, CD53, CD69, CD74, CFL1, CLIC1, CTSW, CXCR3, DNAJC14, DUSP1, EEF2K, FOS, GAPDH, GNLY, GZMB, GZMH, HCST, HLA-DPA1, HLA-DRB1, HLA-DRB5, HOPX, IFITM1, IFITM2, IFNG, ITM2C, JUN, KRT2, LY6E, MIF, MYL12A, NFKBIA, NKG7, PFN1, PPP1R14B, PRELID1, PRF1, PSME2, PTK2B, RAB39B, RPS10, RPS3, RPS4Y1, RPSA, S100A4, SLC75A1, SMARCD3, TAGLN2, TLL2, TPI1, UBE2J2, VIPR2
Column: 41467_2022_29450_MOESM12_ESM.xlsx-TMRA_CD8-Gene
Caption: in the cohort of CVID patients and healthy controls. We obtained the transcriptome of ~**10**  Supplementary Data 10

Genes (37): ACTB, AP1B1, ARID5B, BST2, CD37, DAD1, DUSP2, EIF5A, FOS, GPATCH4, HLA-B, HLA-DQA1, HLA-DQB1, HLA-DRB5, IDH3A, IER2, IFITM1, ISG20, JUNB, LAP3, LY6E, MT-CO1, MT-CO2, MT-CO3, MT-CYB, MT-ND6, MTFP1, NFKBIA, PLGRKT, RPL13, RPS10, RPS8, RWDD4, SEL1L3, SYNGR2, TCL1A, TMSB10
Column: 41467_2022_29450_MOESM12_ESM.xlsx-B_cell_naive_activated_aCD3_CD2-Gene
Caption: in the cohort of CVID patients and healthy controls. We obtained the transcriptome of ~**10**  Supplementary Data 10

Genes (1377): AAAS, AAR2, AATF, ABCE1, ABCF1, ABCF2, ACAT1, ACBD6, ACSL1, ACTL10, ACTR1A, ADAP1, ADD3, ADGRG7, ADH5, ADRM1, ADSL, ADSS2, AFF3, AHCY, AHR, AHSA1, AICDA, AIFM1, AIFM3, AIMP1, AIMP2, AK2, AK6, AKAP13, ALDH18A1, ALDOA, ALG13, ALG3, ALG8, ALOX5, ALOX5AP, ALYREF, AMPD3, ANKLE1, ANP32A, ANXA7, APEX1, APOBEC3G, APOO, APPL1, APRT, ARF4, ARHGAP19, ARHGDIB, ARID3A, ARIH2, ARL1, ARL4D, ARLN, ARMC6, ARMH1, ARMH3, ARPC1A, ARPC1B, ARPC3, ARPC5, ARPP19, ARRDC3, ASNS, ASNSD1, ATAD3B, ATF4, ATF5, ATIC, ATP1B3, ATP5F1B, ATP5F1D, ATP5MC1, ATP5MC3, ATP5ME, ATP5MF, ATP5MJ, ATP5MK, ATP5PF, ATP6V0B, ATXN10, AURKAIP1, AVEN, B2M, BABAM1, BANK1, BASP1, BATF, BATF3, BAZ1A, BAZ1B, BBIP1, BCAT1, BCS1L, BHLHE41, BIN1, BIN2, BIRC2, BIRC3, BLMH, BNIP1, BOLA3, BOP1, BRAT1, BRIX1, BRMS1, BSCL2, BST2, BTG1, BTG2, BTG3, BUB1, BUD23, BYSL, BZW1, BZW2, C11orf98, C12orf57, C12orf75, C15orf61, C19orf38, C19orf53, C1QBP, C1orf162, C1orf174, C8orf33, CACYBP, CALR, CAMK4, CAMKK2, CANX, CARD16, CASP3, CBX3, CCDC124, CCDC126, CCDC137, CCDC152, CCDC34, CCDC43, CCDC47, CCDC85B, CCDC86, CCL22, CCNC, CCND2, CCNDBP1, CCSER2, CCT2, CCT3, CCT4, CCT5, CCT6A, CCT7, CCT8, CD151, CD226, CD24, CD27, CD320, CD37, CD40, CD52, CD69, CD70, CD72, CD74, CD79A, CD79B, CD81, CD83, CD96, CDC123, CDIP1, CDK16, CDK2AP2, CDK4, CDK6, CEND1, CENPH, CENPU, CEP135, CEP15, CFAP298, CFAP36, CFL1, CFLAR, CHAC1, CHCHD10, CHCHD2, CHCHD3, CHCHD4, CHCHD6, CHD1, CHD2, CHERP, CHI3L2, CHMP2B, CHORDC1, CIAO1, CIAO2B, CIMAP1B, CISD1, CISH, CKAP4, CLEC2D, CLIC1, CLPP, CLTA, CLUH, CMPK1, CMTM7, CNBP, CNIH1, CNIH4, CNN2, CNOT9, COA1, COA4, COA7, COCH, COG7, COLGALT1, COMTD1, COPS2, COPS3, COQ3, CORO1A, COTL1, COX17, COX4I1, COX5A, COX5B, COX7B, CPNE5, CPT1A, CR1, CREM, CRIP1, CRTC3, CS, CSE1L, CSF2RB, CSNK1D, CSTF1, CTPS1, CTSH, CTU2, CXCL9, CXCR3, CYB561A3, CYB561D1, CYB5R3, CYBB, CYC1, CYCS, CYFIP2, CYSLTR1, CZIB, DARS1, DAZAP1, DCAF13, DCPH1, DCPS, DCTD, DCTN3, DCTPP1, DCUN1D5, DDOST, DDRGK1, DDX1, DDX17, DDX18, DDX21, DDX28, DDX39A, DDX3X, DDX3Y, DDX55, DEF8, DEGS1, DEMA1, DENND6B, DESI1, DFFA, DHRS7B, DHRS9, DHRSX, DHX30, DHX9, DIMT1, DKC1, DNAAF2, DNAJA1, DNAJA2, DNAJB6, DNAJC2, DNTTIP2, DPH2, DPH5, DRC8, DRG2, DUSP1, DUSP2, DUSP4, DUT, DYNLL1, EBNA1BP2, ECHDC1, EED, EEF1A1, EEF1E1, EEF2, EEF2KMT, EIF1AX, EIF1AY, EIF2A, EIF2B1, EIF2S1, EIF2S2, EIF2S3, EIF3A, EIF3B, EIF3C, EIF3I, EIF3J, EIF3L, EIF3M, EIF4A1, EIF4E, EIF4E2, EIF4EBP1, EIF4G1, EIF4G3, EIF4H, EIF5, EIF5A, EIF5B, EIF6, ELOC, ELP1, ELP2, EMC8, EMG1, EMP3, ENO1, ENOPH1, ENY2, EPB41, EPC1, EPRS1, ERAP2, ERH, ERI3, ERVK3-1, ESAM, ESD, ESF1, ETF1, ETFRF1, EWSR1, EXOSC3, EXOSC4, EXOSC5, EXOSC7, EXOSC8, EXOSC9, EZH2, EZR, FABP5, FADS2, FAIM, FAM107B, FAM162A, FAM216A, FARSA, FARSB, FASTKD4, FBL, FBXO34, FCGR2B, FCRL3, FCRL4, FCRLA, FES, FGR, FHL1, FILIP1L, FKBP11, FKBP1A, FKBP4, FLNA, FOS, FOSB, FRY, FSAF1, FTH1, FTL, FTSJ1, FUNDC1, FUS, FXYD7, G3BP1, G6PC3, GAA, GABARAP, GADD45B, GADD45GIP1, GAPDH, GAPT, GAR1, GATC, GBP2, GCSAM, GCSH, GEMIN6, GEMIN7, GET4, GFM1, GFUS, GGA2, GGCT, GINS2, GLO1, GLRX, GLRX2, GLRX3, GLUL, GNB1L, GNG2, GNG7, GNL2, GNL3, GOLIM4, GORASP2, GOT2, GPATCH4, GPI, GPR157, GPR18, GPR25, GPRASP3, GPSM3, GRAMD1C, GRK6, GRPEL1, GRSF1, GSDMD, GSPT1, GSPT2, GTF2H2, GTF2H4, GTF2IRD2, GTF3A, GTF3C6, GTPBP3, GTPBP4, H2AZ1, HADH, HARS1, HAX1, HCCS, HCLS1, HDAC2, HDDC2, HEATR1, HERPUD1, HGH1, HIF1A, HIGD1A, HINT1, HK1, HLA-A, HLA-B, HLA-C, HLA-DOB, HLA-DPA1, HLA-DPB1, HLA-DQA1, HLA-DQB1, HLA-DQB2, HLA-DRA, HLA-DRB1, HLA-DRB5, HMGA1, HMGB1, HMMR, HNRNPA2B1, HNRNPAB, HNRNPC, HNRNPD, HNRNPDL, HNRNPF, HNRNPH3, HNRNPL, HNRNPU, HOPX, HPDL, HSP90AA1, HSP90AB1, HSPA14, HSPA4, HSPA5, HSPA8, HSPA9, HSPD1, HSPE1, HSPH1, IARS2, ICAM1, IDH3A, IFI16, IFI44L, IFITM1, IFITM2, IFITM3, IFNGR1, IFRD2, IGLL5, IL18, IL2RA, IL2RB, IL32, IL4I1, ILF2, ILF3, IMMP2L, IMP3, IMP4, IMPDH1, IMPDH2, INAFM1, ING4, INTS13, IPO5, IPO7, IQGAP1, IRAG2, IRF5, IRF7, ISCA1, ISOC2, ISYNA1, ITGB7, JAZF1, JTB, JUN, JUP, KARS1, KCNN4, KDELR1, KDM5D, KEAP1, KIAA0040, KIF21A, KIF2A, KIN, KLF6, KNSTRN, KPNA3, KPNB1, KRR1, KRTCAP2, LAPTM5, LARP1, LARP4, LARS1, LCK, LDHA, LDHB, LGALS9, LITAF, LMCD1, LMNA, LMNB2, LMO2, LONP1, LOXL3, LRRC42, LRRC58, LRRC59, LRRK2, LSM12, LSM2, LSM5, LSM7, LTA, LTA4H, LTBP3, LUC7L, LY9, LY96, LYAR, LYPLA1, LYRM4, LYSMD2, MAGOH, MAGOHB, MAK16, MALSU1, MANF, MAP3K8, MAP4K4, MAPK3, MAPK6, MAPKAPK3, MARCKSL1, MAST4, MAT2A, MATK, MATN1, MCM7, MCOLN2, MCRIP2, MCUR1, MDH2, ME2, MED17, MEMO1, METAP2, METTL13, METTL26, METTL5, MFNG, MFSD12, MGMT, MICOS13, MIEF1, MIF, MIPEP, MIX23, MKKS, MMS19, MOCS3, MPC1, MPHOSPH10, MPHOSPH6, MPZL1, MREG, MRM1, MRPL1, MRPL10, MRPL12, MRPL14, MRPL15, MRPL17, MRPL18, MRPL19, MRPL20, MRPL21, MRPL22, MRPL3, MRPL32, MRPL36, MRPL37, MRPL38, MRPL39, MRPL4, MRPL41, MRPL43, MRPL44, MRPL51, MRPL52, MRPL54, MRPL55, MRPS12, MRPS15, MRPS17, MRPS18A, MRPS18B, MRPS18C, MRPS2, MRPS21, MRPS22, MRPS23, MRPS25, MRPS28, MRPS31, MRPS34, MRPS35, MRPS7, MRTO4, MS4A1, MSH5, MT-ATP8, MT-CO2, MT-CO3, MT-CYB, MT-ND3, MTDH, MTERF3, MTFP1, MTHFD1, MTHFD1L, MTHFD2, MTIF2, MTMR12, MTURN, MTX2, MVP, MX1, MX2, MXD3, MYBBP1A, MYBL2, MYBPC2, MYC, MYG1, MYL12A, MYL12B, MYL6, MYO1E, MYO1F, MZT1, NAA10, NAA15, NAA20, NAA38, NAA50, NACA, NAMPT, NAP1L1, NASP, NCAPG2, NCKAP1L, NDC1, NDUFA10, NDUFA5, NDUFA8, NDUFA9, NDUFAB1, NDUFAF4, NDUFAF6, NDUFAF8, NDUFB10, NDUFB6, NDUFB7, NDUFB9, NDUFC2, NDUFS3, NDUFS6, NDUFS7, NDUFS8, NEK6, NFE2L2, NFKBIA, NFKBID, NFYB, NFYC, NHP2, NIFK, NIN, NIP7, NIT2, NLN, NMD3, NME1, NME6, NMNAT3, NMT1, NOB1, NOC2L, NOL7, NOLC1, NOP14, NOP16, NOP2, NOP56, NOP58, NPC2, NPM1, NPM3, NPW, NQO2, NR4A2, NSA2, NSMCE2, NSUN4, NT5C, NTHL1, NUBP1, NUBP2, NUCKS1, NUCLEOLIN, NUDC, NUDCD1, NUDT2, NUDT5, NUDT7, NUFIP1, ODC1, OPTN, ORC3, ORC5, ORMDL1, OVCA2, PA2G4, PABPN1, PAICS, PAK1IP1, PALS1, PAM16, PARL, PARP10, PARP14, PARVB, PBDC1, PCBP1, PCID2, PCMT1, PDAP1, PDCD1, PDCD10, PDCD2, PDCD2L, PDCD5, PDCD7, PDCL3, PDGFA, PDHA1, PDIA6, PDSS1, PEBP1, PEMT, PES1, PFAS, PFDN2, PFKM, PFKP, PGAM1, PGK1, PGM1, PGM2, PHACTR1, PHAX, PHB1, PHB2, PHF14, PHF5A, PHGDH, PIGL, PIGX, PIKFYVE, PIM3, PINX1, PKM, PLA2G2C, PLD6, PMS1, PNO1, PNOC, PNPLA4, PNPT1, PNRC1, POLD2, POLD4, POLDIP2, POLE3, POLR1C, POLR1D, POLR1E, POLR1G, POLR1H, POLR2C, POLR2D, POLR2E, POLR2F, POLR2G, POLR2H, POLR2I, POLR3G, POLR3H, POLR3K, POMP, POMZP3, POP5, POP7, POU2AF1, POU2F2, PPA1, PPA2, PPAN, PPAT, PPIB, PPIF, PPIH, PPM1G, PPP1R14B, PPP1R15A, PPP5C, PPRC1, PQBP1, PRDX1, PRDX3, PRDX4, PRDX5, PRDX6, PRELID1, PRELID3B, PRKAR2A, PRKDC, PRMT1, PRMT3, PRMT5, PRPF19, PSAT1, PSMA1, PSMA2, PSMA3, PSMA4, PSMA5, PSMA6, PSMA7, PSMB1, PSMB2, PSMB3, PSMB5, PSMB7, PSMC2, PSMC3, PSMC3IP, PSMC5, PSMC6, PSMD1, PSMD11, PSMD12, PSMD14, PSMD3, PSMD6, PSMD7, PSMD8, PSME3, PSMG1, PSMG4, PSPH, PTCH2, PTDSS1, PTGER4, PTGES3, PTMA, PTP4A2, PTP4A3, PTPN1, PTPN7, PTPRC, PTPRCAP, PTPRN2, PTRH1, PTRH2, PUDP, PUF60, PUM3, PUS7, PWP2, PWWP2A, PYCR1, RAB1A, RAB31, RAB5IF, RABEPK, RABGGTB, RAD23B, RALB, RALBP1, RALGPS2, RAN, RANBP1, RANGRF, RARS1, RB1, RBIS, RBM18, RBM25, RBM3, RBM8A, RBPJ, RCC1, RCN1, RDH10, RDX, RESF1, RETREG2, REXO2, RFC3, RFK, RGS10, RGS16, RHBDD3, RHOH, RHPN1, RILPL2, RIOK1, RIOK2, RIPOR2, RNASEH1, RNF126, RNF17, RNF212, RNH1, RNMT, RPE, RPF2, RPIA, RPL10, RPL22L1, RPL23, RPL3, RPL31, RPL35, RPL36, RPL36A, RPL37, RPL38, RPL4, RPL41, RPL7, RPL7L1, RPL8, RPLP1, RPLP2, RPS10, RPS17, RPS19, RPS2, RPS26, RPS27, RPS4X, RPS4Y1, RPS8, RPSA, RPUSD1, RRP1, RRP15, RRP7A, RRP9, RRS1, RSL1D1, RSL24D1, RSRP1, RUVBL1, RUVBL2, RWDD1, RWDD4, RXYLT1, S100A11, SAFB, SAP30, SCARB1, SCARF1, SCFD2, SCN3A, SCNM1, SCOC, SDAD1, SDF2L1, SDHAF3, SDHB, SEC11C, SEC61B, SELL, SEMA4D, SEPTIN6, SERBP1, SERF2, SESN1, SET, SETD3, SETD9, SF1, SF3B5, SF3B6, SFXN2, SFXN4, SGSM3, SGTA, SH2D2A, SH2D3C, SH3BGRL, SH3BGRL3, SHMT2, SIGMAR1, SINHCAF, SKAP2, SKP1, SLBP, SLC17A9, SLC1A5, SLC25A17, SLC25A39, SLC25A5, SLC29A1, SLC2A3, SLC2A5, SLC35B1, SLC38A11, SLC38A5, SLC3A2, SLC43A2, SLC43A3, SLC46A3, SLC5A6, SLIRP, SLX9, SMAGP, SMARCA4, SMARCB1, SMPDL3A, SMS, SNAPC5, SNRPB, SNRPB2, SNRPC, SNRPD1, SNRPD3, SNRPE, SNRPF, SNRPG, SNU13, SNX11, SNX2, SOD1, SORD, SP100, SPCS1, SPCS2, SPCS3, SPESP1, SPNS1, SRM, SRP72, SRP9, SRPK1, SRPRB, SRRM1, SRSF1, SRSF2, SRSF3, SRSF7, SRSF9, SSB, SSBP1, SSBP3, SSRP1, SSU72, ST13, STARD7, STAU1, STEAP3, STEEP1, STIP1, STOM, STOML2, STRAP, SUB1, SUCLG1, SUPT16H, SURF2, SURF6, SYK, SYNCRIP, SYNE2, TAF13, TAF1D, TAMM41, TANK, TAPT1, TARS1, TAX1BP3, TBC1D10C, TBCA, TBCB, TBL2, TBL3, TBX21, TCERG1, TCL1A, TCOF1, TCP1, TCTA, TEAD4, TESC, TEX9, TFAM, TFAP4, TFB2M, TGFB1, THEM4, THG1L, THOC6, THOC7, THUMPD1, THUMPD3, TIMCC, TIMM13, TIMM17A, TIMM21, TIMM23, TIMM29, TIMM50, TIMM8A, TIMM8B, TIMM9, TIPIN, TKT, TMA7, TMCO4, TMEM109, TMEM126A, TMEM147, TMEM14B, TMEM14C, TMEM161A, TMEM177, TMEM208, TMEM273, TMEM33, TMEM70, TMSB4X, TMUB2, TMX2, TNF, TNFAIP8, TNFRSF13C, TNFRSF18, TNFRSF8, TNIP3, TNPO2, TOMM20, TOMM22, TOMM34, TOMM40, TOMM5, TOP1, TOR1A, TPI1, TPM4, TPMT, TPRG1, TRA2B, TRAF1, TRAF4, TRANK1, TRAP1, TRAPPC2L, TRAPPC4, TRAPPC6A, TRIB3, TRIM22, TRIM47, TRIP6, TRIT1, TRMT1, TRMT10C, TRMT112, TRMT6, TRMT61A, TSFM, TSHZ2, TSLIG3A, TSPAN3, TSR1, TSR2, TSSC4, TSTD1, TTC1, TTN, TUBA1A, TUBA1B, TUBA1C, TUFM, TVP23A, TVP23B, TXN, TXNDC17, TXNIP, TXNL1, TYMP, UAP1, UBA5, UBB, UBC, UBE2D3, UBE2L6, UBE2M, UBE2V2, UBE3A, UBL5, UBQLN2, UBR4, UBXN8, UCHL1, UCHL5, UCK2, UCP2, UMPS, UNC50, UNG, UQCC2, UQCC4, UQCC6, UQCRC2, UQCRQ, USP12, USP39, UTP11, UTP14A, UTP18, UTP20, UTP23, UTP3, UTP4, UTY, VARS1, VARS2, VBP1, VCL, VDAC1, VDAC2, VIM, VNN2, VPREB1, VPREB3, VPS25, VPS36, VRK1, WARS1, WBP4, WDR12, WDR18, WDR3, WDR4, WDR41, WDR43, WDR5, WDR74, WDR77, WHAMM, WSB1, XAF1, XPOT, XRCC5, XRCC6, XTBD1, YARS1, YARS2, YBX1, YBX3, YDJC, YPEL5, YRDC, YTHDF2, YWHAE, ZBTB32, ZBTB34, ZBTB43, ZBTB9, ZC3H15, ZFAND6, ZFP36, ZFR, ZFY, ZNF135, ZNF511, ZNF581, ZNF593, ZNF628, ZNF692, ZNF706, ZNF749, ZNF827, ZNF98, ZNG1E, ZNRD2, ZPR1, ZRANB2, ZW10
Column: 41467_2022_29450_MOESM12_ESM.xlsx-B_cell_memory_activated_CD40L_I-Gene
Caption: in the cohort of CVID patients and healthy controls. We obtained the transcriptome of ~**10**  Supplementary Data 10

Genes (12): CFLAR, CLEC2B, EIF1AY, HLA-A, HLA-B, HLA-C, HLA-DPA1, HLA-DQA1, HLA-DQB1, LGALS9, LTA, RPS4Y1
Column: 41467_2022_29450_MOESM12_ESM.xlsx-B_cell_memory_activated_aCD3_CD-Gene
Caption: in the cohort of CVID patients and healthy controls. We obtained the transcriptome of ~**10**  Supplementary Data 10

Genes (91): ADGRE5, BAG6, C3, CCL17, CCL22, CCL3, CCL4, CCL5, CCL7, CCL8, CCR1, CCR6, CD2, CD22, CD27, CD28, CD38, CD40, CD40LG, CD47, CD52, CD55, CD58, CD6, CD72, CD74, CD86, CD8A, CD8B, CD96, CD99, CLEC2B, CLEC2D, COL19A1, CR2, CSF1R, CXCL10, CXCL2, CXCL9, CXCR3, ENTPD1, FAS, FCER2, HLA-E, HLA-F, ICAM1, ICAM2, ICAM3, IFNG, IL10RA, IL10RB, IL2, IL2RB, IL2RG, IL7, IL7R, ITGA4, ITGAL, ITGAX, ITGB1, ITGB2, KLRB1, KLRF1, LCK, LGALS9, LILRB1, LILRB2, LILRB4, LTA, LTB, MRC1, NOTCH1, PILRA, PLAUR, PTPRC, SELL, SELPLG, SEMA4D, SIGLEC1, SIRPA, TGFB1, TIGIT, TNF, TNFRSF13B, TNFRSF13C, TNFRSF14, TNFRSF1A, TNFRSF1B, TNFSF10, TNFSF13B, TNFSF14
Column: 41467_2022_29450_MOESM10_ESM.xlsx-cellphone_twins-Unnamed_3
Caption: populations of immune cells: B cells (including naïve and memory B cells), CD4+ and CD**8**  Supplementary Data 8

Paper: PMC8975885 (part 7 of 8)
